Gene lists read by software from the paper's tables and supplementary files (Rummagene). Names were converted to human gene symbols, whatever the organism studied; row order is not kept.

Genes (13): ABLIM2, ATP2B2, CDC20B, DALRD3, GABRE, GLYCTK, HOXB3, LMTK1, MCM7, PDE2A, SKA2, XKR6, ZRANB2
Column: 1471-2164-14-473.nxml--Host_gene
Caption: in MPNSTs and 10 were downregulated (fold changes ranged from 0.19 to 0.61; Table **2**)  List of the most significantly deregulated miRNAs in MPNSTs relative to plexiform neurofibromasPDE2AAATKABLIM2ZRANB2ATP2B2CDC20BSKA2MCM7GLYCTK (3p21.1)GABREXKR6DALRD3HOXB3

Paper: PMC3744175
